Paper: PMC9044176
Source: Rummagene, which extracts columns of genes from supplementary tables. Genes are given as human symbols even where the study used another organism, and not in the table's order.

Column: mmc2.xlsx-S1A-Gene
Caption: Gillison et al., 2018, including PIK3CA, ZNF750, FGFR3, PTEN, TRAF3, AND FBXW7 (Figure 1; **Tables S1**)  Table S1. WES supplemental tables, related to Figure 1(A) MuSiC Significantly Mutated Genes; (B) MuSiC Significance Compared with Prior Publications; (C) MUFFINN Probabalistic Scores; (D) GISTIC Amplifications; (E) GISTIC Deletions; (F) Comparison of Mutational Frequency – Recurrent HPV(+) Mutations; (G) Comparison of Mutational Frequency – TCGA HPV(−) Mutations
Genes (20): AK5, B2M, B3GNT3, DRC9, FBXW7, FGFR3, IFI27, METTL24, MYO6, NLRP11, OR7A10, PIK3CA, PIK3R1, PRKCG, PTEN, SLC9A9, SMARCAL1, SPIN3, TRAF3, ZNF750

Column: mmc2.xlsx-S1B-Gene
Genes (12): AK5, B2M, DRC9, FBXW7, FGFR3, IFI27, METTL24, PIK3CA, PTEN, SMARCAL1, TRAF3, ZNF750

Column: mmc2.xlsx-S1C-Gene
Genes (15): AKT1, B2M, FGF2, FGF8, FGF9, FGFR3, HLA-B, NRAS, PIK3CA, PIK3R1, PLEC, PTEN, SYNE1, SYNE2, ZNF750

Column: mmc2.xlsx-S1D-Unnamed_1
Genes (5): CLCN2, EIF4G1, FAM131A, POLR2H, PSMD2

Column: mmc2.xlsx-S1D-Unnamed_2
Genes (17): H1-3, H1-4, H1-6, H2AC6, H2AC7, H2AC8, H2BC5, H2BC9, H3C4, H3C6, H3C7, H3C8, H4C3, H4C4, H4C5, H4C6, H4C7

Column: mmc2.xlsx-S1D-Unnamed_3
Genes (7): DCAF11, EMC9, FITM1, PCK2, PSME1, PSME2, RNF31

Column: mmc2.xlsx-S1D-Unnamed_10
Genes (18): H1-5, H2AC13, H2AC14, H2AC15, H2AC16, H2AC17, H2BC13, H2BC14, H2BC15, H2BC17, H3C10, H3C11, H3C12, H4C11, H4C12, H4C13, OR2B2, ZNF184

Column: mmc2.xlsx-S1D-Unnamed_11
Genes (8): AHNAK, B3GAT3, EEF1G, EML3, GANAB, MTA2, ROM1, TUT1

Column: mmc2.xlsx-S1D-Unnamed_14
Genes (6): ACHE, MUC3A, SLC12A9, SRRT, TRIP6, UFSP1

Column: mmc2.xlsx-S1D-Unnamed_15
Genes (19): AFMID, BIRC5, C1QTNF1, CANT1, CEP295NL, CYTH1, DNAH17, ENGASE, IL40, LGALS3BP, PGS1, SOCS3, SYNGR2, TIMP2, TK1, TMC6, TMC8, TMEM235, USP36

Column: mmc2.xlsx-S1D-Unnamed_16
Genes (10): CCDC106, EPN1, FIZ1, U2AF2, ZNF524, ZNF579, ZNF580, ZNF581, ZNF784, ZNF865

Column: mmc2.xlsx-S1D-Unnamed_17
Genes (8): DTX2, HSPB1, POMZP3, SRRM3, SSC4D, UPK3B, YWHAG, ZP3

Column: mmc2.xlsx-S1D-Unnamed_20
Genes (13): B4GALNT4, BET1L, CIMAP1A, IFITM1, IFITM2, IFITM3, IFITM5, NLRP6, PGGHG, PSMD13, RIC8A, SCGB1C1, SIRT3

Column: mmc2.xlsx-S1D-Unnamed_21
Genes (9): AJM1, C8G, CCDC183, EDF1, FBXW5, MAMDC4, PHPT1, RABL6, TRAF2

Column: mmc2.xlsx-S1D-Unnamed_22
Genes (9): ACADVL, CLDN7, CTDNEP1, DLG4, DVL2, ELP5, GABARAP, PHF23, SLC2A4

Column: mmc2.xlsx-S1D-Unnamed_23
Genes (7): COXFA4L2, LRP1, NAB2, NXPH4, SHMT2, STAC3, STAT6

Column: mmc2.xlsx-S1D-Unnamed_25
Genes (18): ACIN1, AJUBA, C14orf119, C14orf93, CDH24, CEBPE, HAUS4, LRP10, MMP14, MRPL52, PRMT5, PSMB11, PSMB5, RBM23, REM2, RNF212B, SLC7A7, SLC7A8

Column: mmc2.xlsx-S1D-Unnamed_26
Genes (6): AP1M2, ATG4D, CDKN2D, KEAP1, KRI1, S1PR5

Column: mmc2.xlsx-S1D-Unnamed_27
Genes (43): ASXL1, BCL2L1, BPIFA1, BPIFA2, BPIFA3, BPIFB1, BPIFB2, BPIFB3, BPIFB4, BPIFB6, C20orf203, CBFA2T2, CCM2L, CDK5RAP1, COMMD7, COX4I2, DEFB115, DEFB116, DEFB118, DEFB119, DEFB121, DEFB123, DEFB124, DNMT3B, DUSP15, FOXS1, HCK, HM13, ID1, KIF3B, MAPRE1, MYLK2, NOL4L, PDRG1, PLAGL2, POFUT1, REM1, SNTA1, SUN5, TM9SF4, TPX2, TTLL9, XKR7

Column: mmc2.xlsx-S1D-Unnamed_30
Genes (15): ADAMTS4, ARHGAP30, B4GALT3, DEDD, F11R, KLHDC9, NDUFS2, NECTIN4, NIT1, PFDN2, PPOX, TSTD1, UFC1, USF1, USP21

Column: mmc2.xlsx-S1D-Unnamed_31
Genes (6): AGER, AGPAT1, GPSM3, NOTCH4, PBX2, RNF5

Column: mmc2.xlsx-S1D-Unnamed_33
Genes (6): CHD3, CYB5D1, DNAH2, KDM6B, NAA38, TMEM88

Column: mmc2.xlsx-S1D-Unnamed_35
Genes (11): ALKBH4, FAM185A, LRWD1, ORAI2, POLR2J, POLR2J2, POLR2J3, RASA4, RASA4B, SPDYE2, UPK3BL1

Column: mmc2.xlsx-S1D-Unnamed_36
Genes (9): EEF1D, GFUS, GSDMD, MROH6, NAPRT, PYCR3, TIGD5, ZC3H3, ZNF623

Column: mmc2.xlsx-S1D-Unnamed_40
Genes (7): AGRN, HES4, ISG15, KLHL17, NOC2L, PERM1, PLEKHN1

Column: mmc2.xlsx-S1D-Unnamed_42
Genes (6): DMTN, FHIP2B, HR, LGI3, NUDT18, REEP4

Column: mmc2.xlsx-S1D-Unnamed_43
Genes (13): B3GALT4, CUTA, DAXX, KIFC1, PFDN6, PHF1, RGL2, RPS18, SYNGAP1, TAPBP, VPS52, WDR46, ZBTB22

Column: mmc2.xlsx-S1D-Unnamed_44
Genes (7): CCS, RBM14, RBM14-RBM4, RBM4, RBM4B, SPTBN2, TOP6BL

Column: mmc2.xlsx-S1D-Unnamed_45
Genes (10): B3GNT8, B9D2, BCKDHA, CCDC97, DMAC2, ERICH4, EXOSC5, HNRNPUL1, TGFB1, TMEM91

Column: mmc2.xlsx-S1D-Unnamed_47
Genes (7): ABCC10, DLK2, LRRC73, POLR1C, TJAP1, YIPF3, ZNF318

Column: mmc2.xlsx-S1D-Unnamed_49
Genes (10): ACTMAP, COQ8B, CYP2A6, EGLN2, ITPKC, LTBP4, MIA, NUMBL, RAB4B, SNRPA

Column: mmc2.xlsx-S1D-Unnamed_52
Genes (7): CD27, LTBR, MRPL51, NCAPD2, SCNN1A, TAPBPL, VAMP1

Column: mmc2.xlsx-S1D-Unnamed_55
Genes (7): ANKRD34A, HJV, LIX1L, PEX11B, POLR3GL, RBM8A, TXNIP

Column: mmc2.xlsx-S1D-Unnamed_57
Genes (6): DNAJC4, FKBP2, NUDT22, PLCB3, PPP1R14B, VEGFB

Column: mmc2.xlsx-S1D-Unnamed_58
Genes (9): ANAPC7, ARPC3, ATP2A2, FAM216A, GPN3, PPTC7, RAD9B, TCTN1, VPS29

Column: mmc2.xlsx-S1D-Unnamed_61
Genes (11): ARPC1A, ARPC1B, ATP5MF, ATP5MF-PTCD1, BUD31, CPSF4, PDAP1, PTCD1, ZKSCAN5, ZNF394, ZNF789

Column: mmc2.xlsx-S1D-Unnamed_65
Genes (19): ACVR1B, ATG101, KRT5, KRT6A, KRT6B, KRT6C, KRT7, KRT71, KRT74, KRT75, KRT80, KRT81, KRT82, KRT83, KRT84, KRT85, KRT86, NR4A1, TAMALIN

Column: mmc2.xlsx-S1D-Unnamed_68
Genes (11): BICDL2, CLDN6, CLDN9, FLYWCH1, GREP1, HCFC1R1, KREMEN2, PAQR4, PKMYT1, THOC6, TNFRSF12A

Column: mmc2.xlsx-S1D-Unnamed_71
Genes (8): ADAM15, DPM3, EFNA1, EFNA3, EFNA4, KRTCAP2, SLC50A1, TRIM46

Column: mmc2.xlsx-S1D-Unnamed_72
Genes (13): BOLA2, BOLA2B, CD2BP2, CORO1A, DCTPP1, MAPK3, MYL11, SLX1A, SLX1B, SULT1A3, TBC1D10B, ZNF48, ZNF771

Column: mmc2.xlsx-S1D-Unnamed_76
Genes (14): CADM4, CD177, ETHE1, IRGQ, LYPD3, PHLDB3, PINLYP, PSG9, SRRM5, TEX101, XRCC1, ZNF428, ZNF575, ZNF576

Column: mmc2.xlsx-S1D-Unnamed_77
Genes (10): ARHGAP8, KIAA0930, NUP50, PHF21B, PRR5, PRR5-ARHGAP8, RTL6, SHISAL1, SIRAL2, UPK3A

Column: mmc2.xlsx-S1D-Unnamed_78
Genes (6): ACP2, ARFGAP2, CSTPP1, DDB2, NR1H3, PACSIN3

Column: mmc2.xlsx-S1D-Unnamed_80
Genes (5): ARHGEF19, CPLANE2, EPHA2, FAM131C, FBXO42

Column: mmc2.xlsx-S1D-Unnamed_85
Genes (34): ADAP1, AMZ1, BRAT1, CARD11, CHLSN, CHST12, COX19, CYP2W1, DNAAF5, EIF3B, ELFN1, FAM20C, GET4, GNA12, GPER1, GPR146, GRIFIN, INTS1, IQCE, LFNG, MAD1L1, MAFK, MICALL2, MRM2, NUDT1, PDGFA, PRKAR1B, PSMG3, SNX8, SUN1, TMEM184A, TTYH3, UNCX, ZFAND2A

Column: mmc2.xlsx-S1D-Unnamed_89; mmc2.xlsx-S1D-Unnamed_90
Genes (734): A1CF, ABI1, ABL1, ABL2, ACKR3, ACSL3, ACSL6, ACVR1, ACVR2A, AFDN, AFF1, AFF3, AFF4, AJUBA, AKAP9, AKT1, AKT2, AKT3, ALDH2, ALK, AMER1, ANK1, APC, APOBEC3B, AR, ARAF, ARHGAP26, ARHGAP5, ARHGEF10, ARHGEF10L, ARHGEF12, ARID1A, ARID1B, ARID2, ARNT, ASPSCR1, ASXL1, ASXL2, ATF1, ATIC, ATM, ATP1A1, ATP2B3, ATR, ATRX, AXIN1, AXIN2, AXL, B2M, BAP1, BARD1, BAX, BAZ1A, BCL10, BCL11A, BCL11B, BCL2, BCL2L12, BCL3, BCL6, BCL7A, BCL9, BCL9L, BCLAF1, BCOR, BCORL1, BCR, BIRC3, BIRC6, BLM, BMP5, BMPR1A, BRAF, BRCA1, BRCA2, BRD3, BRD4, BRIP1, BTG1, BTK, BUB1B, CACNA1D, CALR, CAMTA1, CANT1, CARD11, CARS1, CASP3, CASP8, CASP9, CASZ1, CBFA2T3, CBFB, CBL, CBLB, CBLC, CCDC6, CCNB1IP1, CCNC, CCND1, CCND2, CCND3, CCNE1, CCR4, CCR7, CD209, CD274, CD28, CD74, CD79A, CD79B, CDC6, CDC73, CDH1, CDH10, CDH11, CDH17, CDK12, CDK4, CDK6, CDKN1A, CDKN1B, CDKN2A, CDKN2C, CDX2, CEBPA, CEP43, CEP55, CEP89, CHCHD7, CHD2, CHD4, CHEK2, CHIC2, CHST11, CIC, CIITA, CLIP1, CLP1, CLTC, CLTCL1, CNBD1, CNBP, CNOT3, CNTNAP2, CNTRL, COL1A1, COL2A1, COL3A1, COX6C, CPEB3, CREB1, CREB3L1, CREB3L2, CREBBP, CRLF2, CRNKL1, CRTC1, CRTC3, CSF1R, CSF3R, CSMD3, CTCF, CTNNA2, CTNNB1, CTNND1, CTNND2, CUL3, CUX1, CXCR4, CYLD, CYP2C8, CYSLTR2, DAXX, DCAF12L2, DCC, DCTN1, DDB2, DDIT3, DDR2, DDX10, DDX3X, DDX5, DDX6, DEK, DGCR8, DICER1, DNAJB1, DNM2, DNMT3A, DROSHA, E2F8, EBF1, ECT2L, EED, EGFR, EIF1AX, EIF3E, EIF4A2, ELF3, ELF4, ELK4, ELL, ELN, EML4, EP300, EPAS1, EPHA3, EPHA7, EPS15, ERBB2, ERBB3, ERBB4, ERC1, ERCC2, ERCC3, ERCC4, ERCC5, ERG, ESR1, ETNK1, ETV1, ETV4, ETV5, ETV6, EWSR1, EXT1, EXT2, EZH2, EZR, FAM131B, FAM135B, FAM47C, FANCA, FANCC, FANCD2, FANCE, FANCF, FANCG, FAS, FAT1, FAT3, FAT4, FBLN2, FBXO11, FBXW7, FCGR2B, FCRL4, FEN1, FES, FEV, FGFR1, FGFR2, FGFR3, FGFR4, FH, FHIT, FIP1L1, FKBP9, FLCN, FLI1, FLNA, FLT3, FLT4, FNBP1, FOXA1, FOXL2, FOXO1, FOXO3, FOXO4, FOXP1, FOXR1, FSTL3, FUBP1, FUS, GAS7, GATA1, GATA2, GATA3, GDPD3, GLI1, GMPS, GNA11, GNAQ, GNAS, GOLGA5, GOPC, GPC3, GPC5, GPHN, GRIN2A, GRM3, H3-3A, H3-3B, H3C2, H4C9, HERPUD1, HEY1, HIF1A, HIP1, HLA-A, HLF, HMGA1, HMGA2, HNF1A, HNRNPA2B1, HOOK3, HOXA11, HOXA13, HOXA9, HOXC11, HOXC13, HOXD11, HOXD13, HRAS, HSP90AA1, HSP90AB1, ID3, IDH1, IDH2, IGF2BP2, IKBKB, IKZF1, IL2, IL21R, IL6ST, IL7R, IRF4, IRS4, ISX, ITGAV, ITK, JAK1, JAK2, JAK3, JAZF1, JUN, KAT6A, KAT6B, KAT7, KCNJ5, KDM5A, KDM5C, KDM6A, KDR, KDSR, KEAP1, KIAA1549, KIF5B, KIT, KLF4, KLF5, KLF6, KLK2, KMT2A, KMT2C, KMT2D, KNL1, KNSTRN, KRAS, KTN1, LARP4B, LASP1, LATS1, LATS2, LCK, LCP1, LEF1, LEPROTL1, LHFPL6, LIFR, LMNA, LMO1, LMO2, LPP, LRIG3, LRP1B, LSM14A, LYL1, LZTR1, MACC1, MAF, MAFB, MALT1, MAML2, MAP2K1, MAP2K2, MAP2K4, MAP3K1, MAP3K13, MAPK1, MAX, MB21D2, MDM2, MDM4, MECOM, MED12, MEN1, MERTK, MET, MGMT, MITF, MLF1, MLH1, MLLT1, MLLT10, MLLT11, MLLT3, MLLT6, MN1, MNX1, MPL, MRTFA, MSH2, MSH6, MSI2, MSN, MTCP1, MTOR, MUC1, MUC16, MUC4, MUTYH, MYB, MYC, MYCL, MYCN, MYD88, MYH11, MYH9, MYO5A, MYOD1, N4BP2, NAB2, NACA, NBEA, NBN, NCKIPSD, NCOA1, NCOA2, NCOA4, NCOR1, NCOR2, NDRG1, NF1, NF2, NFATC2, NFE2L2, NFIB, NFKB2, NFKBIA, NFKBIE, NIN, NKX2-1, NONO, NOTCH1, NOTCH2, NPM1, NR4A3, NRAS, NRG1, NSD1, NSD2, NSD3, NT5C2, NTHL1, NTRK1, NTRK3, NUMA1, NUP214, NUP98, NUTM1, NUTM2B, NUTM2D, OLIG2, OMD, P2RY8, PABPC1, PAFAH1B2, PALB2, PATZ1, PAX3, PAX5, PAX7, PAX8, PBRM1, PBX1, PCBP1, PCM1, PDCD1LG2, PDE4DIP, PDGFB, PDGFRA, PDGFRB, PER1, PHF6, PHOX2B, PICALM, PIERCE2, PIK3CA, PIK3CB, PIK3R1, PIM1, PLAG1, PLCG1, PML, PMS1, PMS2, POLD1, POLE, POLG, POLQ, POT1, POU2AF1, POU5F1, PPARG, PPFIBP1, PPM1D, PPP2R1A, PPP6C, PRCC, PRDM1, PRDM16, PRDM2, PREX2, PRF1, PRKACA, PRKAR1A, PRKCB, PRPF40B, PRRX1, PSIP1, PTCH1, PTEN, PTK6, PTPN11, PTPN13, PTPN6, PTPRB, PTPRC, PTPRD, PTPRK, PTPRT, PWWP2A, QKI, RABEP1, RAC1, RAD17, RAD21, RAD51B, RAD54L, RAF1, RALGDS, RANBP2, RAP1GDS1, RARA, RB1, RBL1, RBM10, RBM15, RECQL4, REL, RET, RFWD3, RGPD3, RGS7, RHOA, RHOH, RIPK4, RIT1, RMI2, RNF213, RNF43, ROBO2, ROS1, RPL10, RPL22, RPL5, RPN1, RSPO2, RSPO3, RUNX1, RUNX1T1, S100A7, SALL4, SBDS, SDC4, SDHA, SDHAF2, SDHB, SDHC, SDHD, SEPTIN5, SEPTIN6, SEPTIN9, SET, SETBP1, SETD1B, SETD2, SETDB1, SF3B1, SFPQ, SFRP4, SGK1, SH2B3, SH3GL1, SHTN1, SIRPA, SIX1, SIX2, SKI, SLC16A3, SLC34A2, SLC39A6, SLC45A3, SMAD2, SMAD3, SMAD4, SMARCA4, SMARCB1, SMARCD1, SMARCE1, SMC1A, SMO, SND1, SNX29, SOCS1, SOX2, SOX21, SOX4, SPECC1, SPEN, SPOP, SRC, SRGAP3, SRSF2, SRSF3, SS18, SS18L1, SSX1, SSX2, SSX4, STAG1, STAG2, STAT3, STAT5B, STAT6, STIL, STK11, STRN, SUFU, SUZ12, SYK, TAF15, TAF5, TAL1, TAL2, TBL1XR1, TBX3, TCEA1, TCF12, TCF3, TCF7L2, TCL1A, TEC, TENT5C, TERT, TET1, TET2, TFAP2A, TFE3, TFEB, TFG, TFPT, TFRC, TGFBR2, THRAP3, TLX1, TLX3, TMEM127, TMPRSS2, TNC, TNFAIP3, TNFRSF14, TNFRSF17, TOP1, TP53, TP63, TPM3, TPM4, TPR, TRAF3, TRAF7, TRIM24, TRIM27, TRIM33, TRIP11, TRRAP, TSC1, TSC2, TSHR, U2AF1, UBR5, USP44, USP6, USP8, VAV1, VHL, VTI1A, WAS, WDCP, WIF1, WNK2, WRN, WT1, WWTR1, XPA, XPC, XPO1, YWHAE, ZBTB16, ZCCHC8, ZEB1, ZFHX3, ZFP36L2, ZMYM2, ZMYM3, ZNF331, ZNF384, ZNF429, ZNF479, ZNF521, ZNRF3, ZRSR2

Column: mmc2.xlsx-S1E-Unnamed_2
Genes (15): OR4A15, OR4A16, OR4A5, OR4C11, OR4C12, OR4C15, OR4C16, OR4C45, OR4C46, OR4C6, OR4P4, OR4S2, OR5D13, OR5D14, TRIM48

Column: mmc2.xlsx-S1E-Unnamed_6
Genes (16): NEUROD4, OR10A7, OR10P1, OR2AP1, OR6C1, OR6C2, OR6C3, OR6C4, OR6C6, OR6C65, OR6C68, OR6C70, OR6C74, OR6C75, OR6C76, OR9K2

Column: mmc2.xlsx-S1E-Unnamed_8
Genes (8): DAAM2, DNAH8, GLP1R, KCNK16, KCNK17, KCNK5, KIF6, SAYSD1

Column: mmc2.xlsx-S1E-Unnamed_10
Genes (19): ARL11, CAB39L, CDADC1, CYSLTR2, EBPL, FNDC3A, ITM2B, KCNRG, KPNA3, LPAR6, MLNR, PHF11, RB1, RCBTB1, RCBTB2, SETDB2, SETDB2-PHF11, SPRYD7, TRIM13

Column: mmc2.xlsx-S1E-Unnamed_11
Genes (12): ADGRA1, CFAP46, DPYSL4, INPP5A, JAKMIP3, KNDC1, LRRC27, NKX6-2, PWWP2B, STK32C, UTF1, VENTX

Column: mmc2.xlsx-S1E-Unnamed_15
Genes (9): CCDC169, CCDC169-SOHLH2, CCNA1, DCLK1, RFXAP, SERTM1, SMAD9, SOHLH2, SPART

Column: mmc2.xlsx-S1E-Unnamed_16
Genes (120): ACKR3, AGAP1, AGXT, ALPG, ALPI, ALPP, ANKMY1, ANO7, AQP12A, AQP12B, ARL4C, ARMC9, ASB1, ASB18, ATG16L1, ATG4B, B3GNT7, BOK, C2orf72, CAB39, CAPN10, CHRND, CHRNG, COL6A3, COPS7B, COPS8, COPS9, D2HGDH, DGKD, DIS3L2, DNER, DRC11, DTYMK, DUSP28, ECEL1, EFHD1, EIF4E2, ERFE, ESPNL, FARP2, FBXO36, GAL3ST2, GBX2, GIGYF2, GPC1, GPR35, GPR55, HDAC4, HDLBP, HES6, HJURP, HTR2B, IFT54, ILKAP, ING5, INPP5D, ITM2C, KCNJ13, KIF1A, KLHL30, LRRFIP1, MAB21L4, MLPH, MROH2A, MTERF4, NDUFA10, NEU2, NEU4, NGEF, NMUR1, NPPC, NUCLEOLIN, OR6B2, OR6B3, OTOS, PASK, PDCD1, PDE6D, PER2, PID1, PPP1R7, PRLH, PRSS56, PSMD1, PTMA, RAB17, RAMP1, RBM44, RNPEPL1, RTP5, SAG, SCLY, SH3BP4, SLC16A14, SNED1, SNORC, SP100, SP110, SP140, SP140L, SPATA3, SPP2, STK25, TEX44, THAP4, TIGD1, TRIP12, TRPM8, TWIST2, UBE2F, UGT1A1, UGT1A10, UGT1A3, UGT1A4, UGT1A5, UGT1A6, UGT1A7, UGT1A8, UGT1A9, USP40

Column: mmc2.xlsx-S1F-Unnamed_0
Genes (23): AK5, AKT1, B2M, CUX1, DRC9, FBXW7, FGF2, FGF8, FGFR3, HLA-B, IFI27, KMT2D, METTL24, NRAS, PIK3CA, PIK3R1, PLEC, PTEN, SMARCAL1, SYNE1, SYNE2, TRAF3, ZNF750

Column: mmc2.xlsx-S1G-Unnamed_0
Genes (7): CASP8, FAT1, HLA-A, KMT2D, NOTCH1, NSD1, TP53

Column: mmc3.xlsx-S2A-Gene_List
Caption: members of the T cell receptor complex, granzymes, and IFN-λ and JAK-STAT pathway members (**Table S2**)  Table S2. NanoString supplemental tables, related to Figures 4 and 5(A – D) Genes and ORA Results for Figure 4 column clusters 1–4, respectively; (E) Survival Analysis – Cox Proportional Hazards Model of Disease-Free Survival
Genes (247): ADGRE1, APC, APLNR, APOE, AQP9, ARG2, AXIN1, AXL, BAD, BAX, BBC3, BCAT1, BCL2L1, BNIP3, BRD3, BRD4, C2, CASP9, CBLC, CCL13, CCL18, CCL2, CCL7, CCL8, CCNA1, CCNE1, CD14, CD163, CD300A, CD36, CD44, CD58, CD68, CDH2, CDK6, CDKN1A, CDKN1C, CDKN2A, CDKN2B, CEACAM3, CEBPB, CES3, CHUK, CLEC4E, CLEC7A, CMKLR1, CNTFR, COL11A2, COXFA4L2, CPA3, CSF1, CSF2, CSF3, CSF3R, CST2, CTAG1B, CTNNB1, CX3CL1, CX3CR1, CXCL12, CXCL16, CXCL5, CXCL6, CXCR2, DEFB134, DKK1, DLL4, DNMT1, DTX4, EGF, EIF2B4, EIF4EBP1, EIF5AL1, ELOB, EPCAM, ERBB2, F2RL1, FADD, FBP1, FCAR, FCGR1A, FCGR2A, FCGRT, FCN1, FGF13, FGF9, FPR1, FPR3, FZD8, FZD9, GHR, GLUD1, GLUL, GNG4, GNLY, GPC4, GPR160, H2AX, HAVCR2, HDAC11, HDAC3, HDAC5, HES1, HEY1, HK1, HMGA1, HNF1A, HRAS, HSD11B1, ID4, IER3, IFI35, IFNA1, IFNGR2, IGF2R, IHH, IKBKG, IL10, IL11, IL1A, IL1B, IL24, IL32, IL34, IL4, IL6, INHBA, IRF5, ITGAM, KEAP1, KIR2DL3, KIR3DL1, KIR3DL2, LIF, LILRA1, LILRA3, LILRA5, LILRB2, LTBP1, LYZ, MAGEA1, MAGEA12, MAGEA4, MAGEC2, MAP3K7, MARCO, MFGE8, MGMT, MLH1, MMP1, MRC1, MS4A2, MSH6, MTOR, MXI1, MYC, NCAM1, NECTIN2, NFKB1, NOD2, NOTCH1, NOTCH2, OLR1, P2RY13, PALMD, PC, PCK2, PDCD1LG2, PDGFB, PDGFRB, PDK1, PDZK1IP1, PF4, PFKM, PGPEP1, PIAS4, PIK3R1, PIK3R2, POLD1, PPARGC1B, PRKAA2, PRKCA, PRKX, PROM1, PRR5, PSMB5, PVR, RAD51C, RELA, RELN, RORC, RPTOR, S100A12, SBNO2, SELE, SERPINA1, SFRP1, SGK1, SIGLEC1, SIGLEC5, SIGLEC8, SIRPB2, SLC11A1, SMAP1, SNAI1, SOX10, SOX11, SOX2, SPP1, SPRY4, TBXAS1, TCF3, TDO2, TGFB1, TGFB3, THBD, TICAM1, TIE1, TLR2, TLR4, TNFRSF10C, TNFRSF10D, TNFRSF11A, TNFRSF11B, TNFRSF17, TNFRSF18, TNFRSF25, TNFSF12, TNFSF13, TNFSF18, TNFSF9, TPI1, TPM1, TREM1, TREM2, TWIST1, TWIST2, TYMP, ULBP2, VHL, VSIR, VTCN1, WNT2, WNT2B, WNT5A, WNT5B, ZC3H12A

Column: mmc3.xlsx-S2B-Gene_List
Genes (63): A2M, ADAM12, ANGPT1, BCL6B, C7, CCL14, CD209, CD276, CDH11, CDH5, CLEC14A, COL11A1, COL5A1, COL6A3, COMP, CSF1R, CXCL14, DAB2, DEPTOR, DIPK2B, DPP4, FAM124B, FAP, FGF18, FGFR1, FSTL3, GAS1, GLI1, HDAC4, HDC, IFITM2, IL33, ITGB3, KDR, LOXL2, LRRC32, MAP3K12, MMRN2, MS4A4A, MS4A6A, MYCT1, NID2, NT5E, OLFML2B, PECAM1, PLA2G2A, PPARG, ROBO4, SELP, SERPINH1, SFRP4, SHC2, TGFBR2, THBS1, THY1, TNFAIP6, TNFRSF1A, VCAN, VEGFB, VEGFC, WNT11, ZEB1, ZEB2

Column: mmc3.xlsx-S2C-Gene_List
Genes (235): ACVR1C, ADM, AKT1, ALDOA, ALDOC, ANGPT2, ANGPTL4, ANLN, API5, AREG, ARG1, ARID1A, ARNT2, ATF3, BAMBI, BBS1, BCL2, BID, BIRC3, BIRC5, BLM, BMP2, BNIP3L, BRCA1, BRCA2, BRIP1, C5, CASP3, CCL20, CCNB1, CCND1, CCNO, CD274, CD47, CD70, CD8B, CDC20, CDC25C, CDH1, CDK2, CENPF, CEP55, CGAS, CLEC5A, COL17A1, COL4A5, CRABP2, CUL3, CXCL1, CXCL10, CXCL11, CXCL2, CXCL3, CXCL8, DLL1, DTX3L, DUSP1, DUSP5, E2F3, EDN1, EGFR, EGR1, EIF2AK2, ENO1, ERO1A, ESR1, EXO1, EZH2, FANCA, FAS, FLNB, FLT1, FOSL1, GBP1, GBP2, GBP4, GOT1, GOT2, HELLS, HERC6, HIF1A, HK2, HMGB1, ICAM1, ICAM5, ICOSLG, IDO1, IFI16, IFI27, IFI6, IFIH1, IFIT1, IFIT2, IFIT3, IFITM1, IFNAR1, IFNGR1, IFT70A, IL11RA, IL12RB2, IL15, IL17A, IL18, IL1R2, IL1RN, IL22RA1, IL2RG, IRF2, IRF7, IRF9, ISG15, ITGA1, ITGA2, ITGA6, ITGAV, ITGB8, ITPK1, JAG1, KIF2C, KIT, KRAS, LAMA1, LAMB3, LAMC2, LDHA, LDHB, MAGEC1, MAML2, MAP3K5, MAPK10, MELK, MET, MICA, MICB, MKI67, MLANA, MMP7, MRE11, MSH2, MX1, NBN, NECTIN1, NF1, NFE2L2, NFIL3, NFKB2, NFKBIA, NFKBIE, NGFR, NRAS, OAS1, OAS2, OAS3, OASL, P4HA1, P4HA2, PARP12, PARP9, PDGFA, PFKFB3, PIK3CA, PKM, PLOD2, PRLR, PSMB8, PSMB9, PTCD2, PTEN, PTGS2, PTPN11, RAD50, RAD51, RASAL1, RB1, RELB, REN, RICTOR, RIPK1, RIPK2, RNLS, ROR2, RPS6KB1, RRM2, RSAD2, S100A8, S100A9, SAMD9, SERPINB5, SFXN1, SIRPA, SLC16A1, SLC1A5, SLC2A1, SLC7A5, SMAD5, SNCA, SOCS1, SPIB, SREBF1, SRP54, STAT1, STAT2, STAT3, STC1, STING1, SYK, TAF3, TAP1, TAP2, TGFB2, TGFBR1, TLR1, TLR3, TLR5, TLR8, TNFAIP3, TNFRSF10B, TNFRSF9, TNFSF10, TNFSF4, TNKS, TP53, TRIM21, TSLP, TWF1, TYMS, UBE2C, UBE2T, VCAM1, VEGFA, WDR76, WNT10A, WNT3A, WNT4, WNT7B

Column: mmc3.xlsx-S2D-Gene_List
Genes (182): ADORA2A, APH1B, APOL6, ATM, B2M, BATF3, BLK, BTLA, C1QA, C1QB, C5AR1, CASP1, CASP8, CCL19, CCL21, CCL22, CCL4, CCL5, CCND2, CCND3, CCR2, CCR4, CCR5, CD19, CD1C, CD2, CD244, CD247, CD27, CD28, CD38, CD3D, CD3E, CD3G, CD4, CD40, CD40LG, CD48, CD5, CD6, CD69, CD7, CD74, CD79A, CD79B, CD80, CD84, CD86, CD8A, CD96, CSF2RB, CTLA4, CTSS, CTSW, CXCL13, CXCL9, CXCR3, CXCR4, CXCR6, CYBB, DDB2, DUSP2, ENTPD1, EOMES, EPM2AIP1, FASLG, FCGR2B, FCRL2, FOXP3, FUT4, FYN, GIMAP4, GIMAP6, GLS, GMIP, GPSM3, GZMA, GZMB, GZMH, GZMK, GZMM, HCK, ICAM2, ICAM3, ICOS, IFNG, IKBKB, IL10RA, IL16, IL18R1, IL2, IL21R, IL2RA, IL2RB, IL6R, IL7R, IRF1, IRF3, IRF4, IRF8, ITGA4, ITGAE, ITGAL, ITGAX, ITGB2, JAG2, JAK1, JAK2, JAK3, KAT2B, KLRB1, KLRD1, KLRK1, LAG3, LAIR1, LCK, LGALS9, LILRB4, LTB, LY9, LY96, MAGEB2, MAP3K8, MFNG, MMP9, MS4A1, MYD88, NCR1, NEIL1, NFAM1, NFATC2, NKG7, NLRC5, NLRP3, NOS2, OTOA, PARP4, PDCD1, PIK3CD, PIK3CG, PIK3R5, PLA1A, PMS2, PNOC, PRF1, PRKACB, PSMB10, PTGER4, PTPRC, PVRIG, RASGRF1, RBL2, RIPK3, ROCK1, RPL23, RPL7A, RUNX3, SAMSN1, SELL, SH2D1A, SLAMF7, STAT4, TAPBP, TAPBPL, TBX21, TCL1A, TIGIT, TLR7, TLR9, TMEM140, TNF, TNFRSF14, TNFRSF1B, TNFRSF4, TNFRSF8, TNFSF13B, TNFSF8, TRAF1, TRAF3, TRAT1, UBA7, ZAP70
